Gene lists read by software from the paper's tables and supplementary files (Rummagene). Names were converted to human gene symbols, whatever the organism studied; row order is not kept.

Genes (7): GAPDH, MMP9, SNAI1, TIMP1, TWIST1, VEGFA, ZEB1
Column: JHE2021-6656080.nxml--Target_gene
Caption: of the gene and presented relative mRNA levels. The primer sequence was shown in **Table 1**  PrimersVEGFMMP-9TIMP-2TIMP-1GAPDHN-cadherinE-cadherinTWISTSNAILZEB1

Paper: PMC8060109
